Paper: PMC4275057
Source: Rummagene, which extracts columns of genes from supplementary tables. Genes are given as human symbols even where the study used another organism, and not in the table's order.

Column: ijn-10-043.nxml--Gene
Caption: of primers for BDNF, GDNF, NT-3, VEGF-A, and ACTB (internal control) are shown in **Table 1**  Primer sequences used for real-time polymerase chain reactionBDNFLowerGDNFNTF3VEGFAACTB
Genes (5): GDNF, BDNF, VEGFA, ACTB, NTF3
